Paper: PMC11749364
Gene lists read by software from the paper's tables and supplementary files (Rummagene). Names were converted to human gene symbols, whatever the organism studied; row order is not kept.

Column: lnac027_suppl_Supplementary_File_4.xlsx-Small_sample_set-Unnamed_10
Genes (112): MED21, APOOL, ZNF69, TRIM65, RSL1D1, ZNF552, C15orf40, MDM2, MRPL30, GINS4, INPP5B, GRK3, PGAM5, NXPE3, ADAM19, ZNF655, TPT1, POLR1E, ZNF737, ALDH6A1, ZBTB24, PPIA, LYRM2, TMT1A, XPNPEP3, CLCC1, DNPEP, CYP20A1, SNRPD3, KIF1C, GGA2, MAVS, EFHC1, PXMP4, XIAP, ZNF587B, GGCX, GJC1, GNPNAT1, VWA2, EMC1, PTPN14, AJUBA, ICE2, KIAA1143, GNE, PHAX, DUSP18, HAUS2, GNL3L, ZNF708, DMAC2L, FCF1, CWF19L1, AP4S1, LYRM7, NOCT, PLEKHG2, FBXL18, DNAJC24, APOBEC3F, GINS1, ZYG11B, GRSF1, TAF8, CTH, DCTN5, PLXDC2, AAK1, HOOK3, BKGD, PHACTR4, L2HGDH, CENPN, ZNF850, NOM1, POPDC1, SPTLC1, H6PD, TXNDC15, SIRAL2, SAMHD1, GSR, TOR1AIP2, C14orf119, RINL, NMT2, ACOX1, ZNF440, NUP43, CENPL, SF3B3, PAICS, RAB2B, GFOD2, HYCC2, MPRIP, MCM4, COX18, PTGIS, NSL1, RAD1, VHL, ZNF43, FAM20B, ZNF714, SLC19A3, DCAF16, ATF7IP, BRCA2, FHDC1, SYNJ2BP

Column: lnac027_suppl_Supplementary_File_4.xlsx-Large_sample_set-Unnamed_10
Genes (10): FCF1, C15orf40, GRSF1, ZYG11B, GRK3, FAM20B, GINS1, ZNF69, XIAP, LYRM7
